Source: Rummagene, which extracts columns of genes from supplementary tables. Genes are given as human symbols even where the study used another organism, and not in the table's order.

Genes (6): ATM, MEN1, NF1, NF2, RET, VHL
Column: mmc1.doc-3-Cancer_Genes_Associated_with_Other_Hereditary_Cancer_Syndromes
Caption: Supplementary Materials

Genes (5): RB1, SDHC, SDHD, TSC1, TSC2
Column: mmc1.doc-3-Cancer_Genes_Associated_with_Other_Hereditary_Cancer_Syndromes_1
Caption: Supplementary Materials

Genes (33): AIP, ALK, BAP1, BLM, BMPR1A, BRIP1, BUB1B, CDC73, CDK4, CDKN1C, CEBPA, CEP57, CYLD, DDB2, DICER1, DIS3L2, EGFR, ERCC2, ERCC3, ERCC4, ERCC5, EXT1, EXT2, EZH2, FANCA, FANCB, FANCC, FANCD2, FANCE, FANCF, FANCG, FANCI, FANCL
Column: mmc1.doc-4-Low_to_Moderate_Penetrance_Genes
Caption: Supplementary Materials

Genes (32): FANCM, FH, FLCN, GATA2, GPC3, HNF1A, HRAS, KIT, MAX, MET, NBN, NSD1, PHOX2B, PRF1, PRKAR1A, PTCH1, RAD51C, RAD51D, RECQL4, RHBDF2, RUNX1, SBDS, SDHAF2, SDHB, SLX4, SMARCB1, SUFU, TMEM127, WRN, WT1, XPA, XPC
Column: mmc1.doc-4-Low_to_Moderate_Penetrance_Genes_1
Caption: Supplementary Materials

Genes (23): APC, ATM, BAP1, BRCA1, BRCA2, BRIP1, CHEK2, EGFR, EXT1, FANCA, FANCL, FANCM, HOXB13, MC1R, MLH1, MSH2, MSH6, MUTYH, NF1, PMS2, PTCH1, RET, XPC
Column: mmc1.doc-7-Gene
Caption: Supplementary Materials

Genes (50): ALK, APC, ATM, BLM, BRCA2, BRIP1, BUB1, BUB1B, CDH1, CEBPA, CEP57, CHEK2, CYLD, EGFR, ERCC2, ERCC3, ERCC4, ERCC5, EXT1, EXT2, FANCA, FANCE, FANCG, FANCI, FANCM, FH, GATA2, HNF1A, KIT, MEN1, MET, MLH1, MSH2, MSH6, MUTYH, NBN, NF1, NF2, NSD1, PALB2, PMS1, PMS2, PRF1, PTCH1, RET, RUNX1, SDHB, VHL, WT1, XPC
Column: mmc1.doc-8-Gene
Caption: Supplementary Materials

Genes (26): ATM, BMPR1A, BRCA2, CDH1, ERCC2, FANCD2, FANCI, FANCM, MET, MLH1, MSH2, MSH6, MUTYH, NBN, PMS2, PRF1, PTCH1, RB1, RHBDF2, RUNX1, SDHAF2, SLX4, TSC1, TSC2, WRN, XPC
Column: mmc1.doc-8-Gene_1
Caption: Supplementary Materials

Genes (8): FANCA, FANCI, MSH6, MUTYH, NSD1, RB1, SLX4, TSC1
Column: mmc1.doc-8-Gene_2
Caption: Supplementary Materials

Paper: PMC9808471
